Source: Rummagene, which extracts columns of genes from supplementary tables. Genes are given as human symbols even where the study used another organism, and not in the table's order.

Genes (1550): DEXI ATP1B2 OGT NIBAN2 KALRN P2RX5 IMPA1 ASB5 ALDH1A3 RBM12 NFAT5 KBTBD2 SORT1 NPY1R CLOCK PLIN1 DLK1 GMPS THOC6 RRN3 TMCC2 GANC ATP23 ZNF774 HOXA11 NEO1 DUSP11 FGD6 KCNJ2 WDR5 ESRRB CDC42 TBC1D3G DENND2A TNFRSF10B ARMCX3 DYRK2 CHP1 WDR1 GLRX2 HOXC10 DBP ZMIZ1 ZNF451 TRAM2 ITGAV THRB KIAA1217 JAK2 RCOR3 ZNF862 NEXN ACYP1 FZD10 ZNF12 ZDHHC17 BICD1 SYT15B MYADML2 FMNL2 FAM53B ADGRF5 PRTG FBXO3 MXRA5 TMEM60 CD58 MTARC1 RNF41 SUSD6 ANKRD37 GCFC2 KLHL34 HOGA1 RALGAPA1 SMC5 KIDINS220 ABHD2 PTEN PDZRN3 NR3C2 TCEANC VDR ARHGAP29 SGCG TUBA8 FYTTD1 ZBTB43 RBM39 CIC MAP3K4 ALPK3 NR1D2 SESN2 VCPIP1 VWA7 CYP27A1 SPATS2 KCNAB1 SAMD10 AVIL SLC2A11 LMCD1 DAXX TBX6 MAP3K9 KANTR ACVR2A SYNPO2L CCDC174 TBC1D3 LBP NUP37 MTSS1 MPP7 UBQLN1 RNF146 RLF CSF3 DIPK1A NDEL1 UBE2J1 G2E3 STAB1 C14orf180 PIP5K1A TP63 FRK PPME1 DNHD1 PHLDA1 DENND2C FZD3 SOCS7 TBC1D3C TPST1 TNFAIP3 RPRD1B SMAD1 FHL5 PDP1 ZDHHC8 USP40 RAB17 NPHP1 SLC9B2 KCP POPDC3 ARMCX6 PAQR9 CPED1 TTC3 CYLD FOXD3 SIM1 BHLHE41 PPP2R3A TENT4A FAM110B TSLIG1 RBBP9 MBD6 CCDC136 ACTN2 GPATCH8 TBC1D3L AP1G1 C1GALT1C1 CHST3 ZBED5 LRCH3 PMP22 ENPP5 CISH PDK4 CUEDC1 CCDC121 PHACTR1 SLC43A1 NOL3 VAV3 DHX30 MACO1 MIF4GD EIF4G2 ARF4 RNMT ADAMTSL3 TFIP11 LILRB4 PKDCC ARK2C AFF4 IGF2 GADD45G TOB2 PVR TMEM39B CCNC TMEM26 CCDC107 BMP8A HYLS1 RBM14 NCEH1 RGMB BMP5 ZBTB18 PLEKHG2 CNOT6L LZTS1 C3orf18 TARBP1 PICALM ENAH ABCB4 SLC27A1 STAT3 NFKBIA CMTM3 SCN1B STIM1 PLIN2 P2RX6 HIRIP3 CCN1 SMAD3 ZBTB7C MYC AMOTL2 MYL6B SLC6A6 SEPTIN1 HSF2 EAF1 ZNF507 NEDD4 GAREM1 APLN EGLN1 MINK1 CSF1 SLCO5A1 ENPP1 MDN1 ZNF74 ZNRF1 DYRK3 RSU1 SSBP3 TPPP FNDC3B NPIPB2 H2BC18 SLC15A4 TRAFD1 RHOBTB1 RIOX1 TUBGCP3 SLC45A3 GPR153 CRIM1 FADS2 ATP8B1 KIAA1671 SUFU XIRP1 DTX4 SRGAP3 ACVR2B ENPEP APPL1 CIART BMPR1A AFF1 FBXL22 ZNF595 PPP2R1B NME4 SLC1A1 SMYD4 FBXO48 VPS9D1 IMPDH1 PIGZ LAMC1 CFL2 ZNF692 HSPA1A DNAJA1 IGIP CXXC5 GPRC5C PYCR1 CCNJ RGMA BBX XIRP2 ARHGEF37 PCIF1 KLHL40 ING2 TPCN1 ZNF35 CX3CR1 ABHD3 USP2 HSPG2 ZNF232 C8G RAB15 MYLIP AMIGO1 RNF207 SH3RF1 BCL7A CTNNAL1 ZNF280C PEA15 SORBS1 RASSF8 TAS2R4 S100PBP LRRC61 OSBPL10 TBC1D3E STARD7 GOSR1 PREPL ZNF292 SHCBP1 GBX1 SLC1A3 MTMR3 RASL12 ARMCX1 SF3A1 ASB2 NUP188 CDPF1 NEDD9 HSPA1B PIK3C2B KPNA1 RRAS2 ZNF174 TMEM266 ZNF579 MED13 PUS7L DDR1 SVEP1 BAHCC1 RASSF9 MCF2L2 USP31 YJEFN3 NUMA1 KCTD8 DTX2 MYL12B LOC102723996 PTGIR DUSP4 GSDME PXDN EEF2K PBX1 MYH11 CKAP4 TAL2 PANK3 RGPD4 SPRY4 PDE4D RNF38 NYNRIN CSNK1G2 NPAS2 PPP2CB SIK3 CLK3 TBC1D22B PTPN3 MRPS23 ZFHX4 RHBDF1 TNRC18 USP47 PPIL4 ABRA KBTBD8 NPIPB4 FGD5 LRRC14B BHLHE40 JMY CAMK2B ABCG1 DNAJA4 CARM1 ZC3H12A NPIPB13 PAICS PATZ1 BZW1 RAB21 CRYBG3 UBAP2L GRIP2 ITGA3 ZFY UBR5 SLC39A10 SEMA3C SNX21 MBTPS1 PAG1 FMNL3 CDK12 AOPEP CPXM1 VEGFC GK AUTS2 SNX14 ZNF532 DUSP14 PTPN14 ESYT3 ZNF614 WFS1 SLC4A7 ZNF106 SLC49A4 SCARF1 SDC4 THSD4 GPANK1 TUBGCP6 FGFR1 SLC36A1 ZNF335 TBC1D3I KCNN3 ACOT13 ABCD4 TNRC6C MPHOSPH8 KY TAF3 ARHGAP27 CEP170 CNKSR2 FAXDC2 WDR89 ZNF385B ATF3 MFAP3L NAT9 TMEM164 SLC7A8 PLEKHA1 RASAL2 VPS45 ADD2 DYNLT3 N4BP2L2 RTN4RL1 IL1R1 KLF11 STAMBPL1 LPGAT1 SRSF6 KCTD21 LNX2 FKRP PRRX1 OTUD7B TBC1D3H RGPD3 ZNF490 OSER1 CNOT9 RFFL PLEKHM3 CTIF CHST15 PLEKHM1 PPP2R5A ZBTB37 RSPO3 QKI FNIP2 KCTD6 ACIN1 MYO1B RBM20 STEAP3 SAFB2 LONRF3 CDC37L1 HDAC5 CNNM2 HAS3 UBTF SAMD13 FNIP1 G3BP2 EBF3 AATF ZBTB40 LRRC52 SMOC2 KAT2A ARHGAP17 RALGDS TBC1D3D TNFSF10 SYNGR1 MFGE8 MAX CARD6 LARP4 PPP4R2 TPM4 USP42 RRS1 MAPRE2 SHC3 RADX NTRK2 GASK1B TTC1 ATP9A MYL12A DDIT4L TLE4 PPM1G EFNB1 AFDN FAM174B LNX1 ZNF395 C9orf85 RPP14 ZCCHC2 AMY2B RAPSN TLR4 TTPAL KDM4A NATD1 GAPVD1 DNAJB4 KLF9 ARHGAP22 CDK8 CTCF SIPA1 NPTX1 TMEM205 SAMD4A OTUD1 JUND PDGFRB HOXA9 FLRT2 SLC25A40 DHX15 ARID5A TRO TRIB2 NKAPL ABI1 NUP210 RPAP2 UBR7 IQGAP1 KLHL9 CX3CL1 MAFB ENDOD1 CAD PLS3 COL21A1 ZFAND5 BAZ2B CTDSP2 TSNAX ANKRD11 FJX1 DIXDC1 SH2B1 SREK1 OSBPL8 SRCAP PICK1 PDE4A POMT1 SMC3 SIKE1 KIAA1755 ZNF76 BLOC1S6 SDC3 ADAMTSL5 RAPGEF2 NUDCD2 USP28 FAM131B PLCL2 ZNF652 C21orf91 PEX13 LAMB1 SURF6 ZNF493 FCN3 PTGER4 RBMS1 NR1D1 ITGB1BP2 TBC1D3F AP1S2 ZNF148 GAS2L2 ERFE CTNNB1 PBX2 PKN3 PI4KB ZNF746 RASA3 H4C15 BICC1 KAT8 GCNT4 MEIS1 TIMM8A NR5A2 UBTD1 LPAR6 CHD9 GPER1 ATXN7L2 IL31RA ZMYND8 SNCG GLYCTK ACVR1 PDE10A KDM5B TSEN2 EXD2 WASF2 EHMT2 MIDEAS PSME4 PAAF1 SENP8 CRK STRN RBMXL1 ENTREP1 ZNF207 HK2 ITPRIP PRR12 TBL2 BEND5 TGFBR1 TSC22D2 NR2F2 LOC102724428 FTL PTK7 RAB2B PIK3IP1 BTNL9 DORIP1 NF1 ZNF827 MAP3K5 ITGB6 SMARCD3 DERL1 NFIB OGFOD1 ZNF408 H6PD FILIP1 ZNF423 POU3F1 FNBP4 ANKRD1 ATP2C1 CREB5 TXNDC11 PTGDS ZNF776 DDI2 ITIH2 BAG2 TMEM150A RFNG MAP3K1 LBX1 IFT140 MTSS2 COX15 MEDAG F2R OSGEP TRA2B RHEB MBIP UGGT1 SAMD1 SPTSSA ANGPTL2 ATF7 CEL RNF34 CCDC141 CEBPB TM4SF18 TEK FRAT1 NRIP2 TBC1D3B ACOT9 MIS12 SPOCK2 LOXL2 TSPAN18 RCAN1 LRRC66 CECR2 C1orf174 KIF21A CPD HOXA3 CLCN5 SH2B2 SLC22A5 KANSL1 WDCP FLVCR2 SCN4A AFAP1L1 SNN PKIG PAK4 PLPP1 SYT15 ENG AZIN1 SIN3B ITPR3 SYNE2 TP53 MLLT10 PKP1 KCNA7 TRIL ANXA3 SOX8 CCDC17 PDE7A AEN BRD3 FAM20A GID4 CRTC2 ARHGAP31 BACH2 LMTK2 VAMP2 ECD HMCN2 UCK2 INHBE RMI1 SLK PPRC1 STX7 RGPD5 PTGR3 TNFRSF12A OCEL1 UBXN11 SPEN FBXO34 LAMB3 MRPL42 SNRK HACD3 TMEM131 CRY1 SPOP SH2B3 DEF8 CA4 USP9Y RNF144B PLXND1 FRMD8 SMG1 DOP1A CDKN1A POLH ITIH4 HOMER2 COLEC12 ZNF219 RIF1 VWA1 LDB1 USP54 BEGAIN SPTAN1 GDAP1 PHF12 NUDT4 ACSL3 MAFF MID1IP1 TFEB ELK3 CLIP1 HTT MAFK PHKG1 FBXW7 GOLIM4 ADAMTSL2 COL4A1 SIK2 TSSC4 DIP2B HMGB2 NRAS FBXL19 CDCA7L PBXIP1 PPM1L HSPB8 WBP1L KCNQ1 SEC22B JADE1 HSD11B2 SPAG17 ZNF367 ISOC1 ATP2B1 KDR CTR9 PTOV1 EN1 ERO1A PER1 XYLT2 FAM13C FAM78A SLC37A4 DUSP7 NUDT4B PLAU ATXN1L ZNF79 TRMT2A VIRMA ACTC1 PIM1 DIAPH1 STAM COL4A5 SLC38A3 GXYLT1 SLC29A2 VPS37A PRR33 SCN3B SLC25A1 PLGLB2 FIGN PFN2 HIC1 FASTKD3 BCLAF3 CRISPLD2 LDLR ABCC6 KPNA2 PPM1F STYXL2 PTPRE SMIM14 IRF2BP2 ZDBF2 TUBG1 GPLD1 SIX4 PSKH1 TBC1D15 SDCBP ZNF669 SLC12A2 SLC36A4 CASP8AP2 ARSB TFPI ZNF213 WEE1 TET1 TBX3 SOCS6 PLEKHA6 SPAG9 LSP1 VAV2 LIMS4 CENPN MYOT RGS14 IRX6 AGO1 ARID4A SNPH VASN GCLM TYSND1 NPIPB8 PDE8A BBS5 PALD1 ZBTB49 CYP2E1 ETV6 CXCR4 DCAF15 RNF216 TGFB2 DSEL SLC46A3 PTPN9 BRAF CYB5R5 LYPLAL1 TRPM7 NEU3 ZNF429 HMGXB4 CMTR2 C5orf24 IAH1 SEC24A NPIPA9 TOP1 CAMSAP2 H2BC21 DCLK3 ARID3B DCLRE1A LOC128125822 IFT27 MAPK1IP1L ELF2 KCNA5 CPEB4 ELF1 LATS2 PPM1B IL18 SBK1 PPP1R37 THBS4 HOXA13 THRA ZNF697 SLC29A1 ST6GAL1 EBF2 RSRC2 HDGF RXRA SELENOI RGPD8 TRIM38 L3MBTL1 SELENOT NPIPB12 FGF9 GREM1 USF3 MUC4 RIMS4 CHPF2 ERG28 P2RY6 UBAC1 ECHDC2 PITX2 DUSP10 MSL1 C1orf35 GLCCI1 PTGFRN TEX2 MGME1 SACM1L KLF4 GABARAPL1 UBE2QL1 CBFB ABCC10 PROX1 DDX3Y RETSAT GALNT16 H2BC6 LRRC2 RAB1A CCDC32 NCAPD2 HEYL FN3K ARFGAP2 KCNQ4 RANBP2 FLYWCH1 B4GALT1 NPIPB11 TRIM14 DISC1 NPIPB5 JUP MAGI1 ATP11B LNP1 STK17B MIA2 SLC13A4 MSN CUL4B CYRIA PLK2 POLR1E RAI1 INTS11 JAG2 FUCA1 MARCHF1 ERRFI1 ANKRD54 RGPD2 SMAD6 RFESD HHATL AIF1L UBA2 PAX7 AAK1 ZNF281 KIAA1191 YES1 LCMT2 RELL1 NR4A3 DDIT4 STX3 RGPD6 CEP85 ATF6 LYAR PFKFB3 PLEKHF1 PITX3 PSMD11 LRRN1 ZNF346 CLCF1 TENT5B AGTRAP LMOD2 H2BC5 ZBTB12 SLC9A2 ANKZF1 KMT5A NFYA HDGFL3 DBNL EIF2AK3 MUC20 CCDC127 OSBPL9 SIK1 IL3RA NPIPA2 ACOT8 RIMKLB USP21 TEF LIMS3 CHD1L COL15A1 PTPDC1 LEMD3 NAA10 NSMCE4A TBC1D3K ZBTB38 PRKAG2 HEY1 MAP3K14 ABCB1 CSRP3 PPP1R27 TNFRSF1B MEST DCAF10 FAF2 FSD1L TASOR IL1RAP REPIN1 MIEF2 FAM177A1 ATXN2L RBM38 ABCA5 THSD1 AKT3 MRC2 PIDD1 P4HB CHSY3 AGAP4 CD36 ZNF274 SHISA2 NPIPA5 TESK1 NUAK2 RERGL GOLPH3L GADD45A HPN AMPD2 NDRG3 EIF4E2 IGFBP2 DLG5 MAPRE1 VGLL2 SLC38A6 BMPR2 PJA2 ZNF182 GPSM2 ABHD6 PILRA SYNPO2 ST7 LIMS1 ACSF2 SH3BP2 C19orf44 FGF6 AMMECR1L PPOX LNPEP GJA1 RNF103 PIK3R1 ZMAT5 MKRN2 SLC35E2B GAS7 PACC1 MYO5C TRIM32 ACSS3 NID2 CERS1 SNX27 CCL2 ZNF251 CAPN2 HOXA5 RNF145 SEPTIN8 NKX3-1 SIRT4 KLHL21 H1-10 PDLIM4 SYT7 HMGXB3 TZMP1 EFCAB11 NFIL3 SIX2 LRRC4 DOCK4 ANO8 ZCCHC9 HDIP1 SOBP SYNE1 MEOX1 PTPN1 CZIB ZNF317 KLF10 ASAP1 MBLAC2 KLF7 DOK7 ARHGEF12 TMEM38B SPATA25 SGMS2 MAST4 GAB1 CDK11A NAP1L5 MYH9 TIAM2 ST3GAL6 MTRES1 C10orf71 PPP2CA ADAMTS19 C2orf69 DCUN1D1 QSOX2 ESRRG TRIM7 ABHD5 ORAI2 ITPRIPL1 SFPQ MYOG LATS1 SON ZBTB46 FLNB SH3YL1 CRYAB UBC FBXO32 BMP6 BMP2K MTRF1 KLKB1 YWHAQ KLF2 ITGA8 NOTUM ABCA9 COL4A2 CD164 NAA15 PWWP2B FLNC BRF1 NRBF2 CTH KAT6A H4C14 CSRNP2 ZSWIM6 ZSCAN31 KDM2B EMILIN3 HSPBAP1 PNPLA8 B3GNT5 CCDC112 DYNLT1 ATF1 PPARGC1A DTNBP1 FUBP1 RNF128 NPIPB9 FASTKD2 FCHO2 FOXP2 ZMYM3 IRF2 PER3 KLHL33 GPAT3 SAT1 CLDN12 SLC38A1 POLR3C WSB2 DYRK1A KLHL38 ABCC2 ZNF77 MAFA SLC18B1 RUBCN CLK1 RHNO1 FBXO46 MKLN1 HNRNPA3 MARCHF5 SRSF1 DDX5 GPSM1 CTPS2 HSF4 PMS1 P4HA1 KRCC1 VPS26C DDX17 RNF125 IFRD1 NAA25 CD248 ZNF480 PHF3 UBALD2 ADCY7 CDK11B TSC22D3 LANCL1 PRAG1 HNRNPU ARVCF NSUN4 IDH1 XPR1 RBM33 SLC35E4 ZIC1 SUMF2 LRRC8B CTDSP1 THAP11 RILPL1 CD300LG MAP4K3 STON2 IRS1 RABGGTB LAPTM4B RNF121 RGPD1 SLC38A4 MRTFB HOXB4 TMEM170A DCHS1 TESK2 DUSP19 TJP1 FABP3 PPP1R16B HECW2 ARG2 FRMPD1 ZBTB10 YWHAZ MICALL2 KLHDC1 SLC66A1 RNFT1 ZBTB21 WNT4 CLTC DAB2 TMEM120B CHRDL2 CASZ1 MCU CTBP1 CTSC RICTOR ZNF445 ETS2 HSPA5 RAPGEFL1 TP53INP2 CTXN3 CACNB1 DUSP8 CCSER2 ARPP19 ZNF706 DVL2 AMER1 MYO7B SEC61A1 NES POPDC2 LAMA4 RDH13 TEX264 AGFG1 CAPN5 SIX1 KIAA0232 TSHZ1 C11orf24 SLMAP RRBP1 KRAS KSR1 DUSP16 MIB2 PI15 ITSN2 CYP2J2 GTF2H5 PTPRS NAA40 B3GLCT CLCN1 AMPD3 ERO1B IGSF9B ZNF362 NPIPB6 NIFK HDGFL2 RALA GDPD1 AGO2 RNF115 EPC2 NGFR CLEC2B POLR2A SCARB1 SHISA6 INSIG2 BACH1 NINL KDM5C EPHX2 TRMO SOS1 RUFY1 PHLDA3 NHLRC2 ARHGEF10L TNRC6B ZNF528 PPDPFL PIR WHAMM TMEM131L DCTN5 GRAMD2B STRIP2 RNF6 WDR26 AGBL1 PHLPP2 HBEGF MVB12B DGKD C1orf162 ABCA7 ARHGAP1 PPM1D ANKRD27 CFAP61 MLIP CIAO2B NEU1 FAM117B SSH1 CACYBP FANCC EIF4A3 CDH24 FAM219A RREB1 TENT5C SRSF10 SLTM BCO2 KLHL41 RAB30 ARFGEF2 ZC3H6 PHLDB1 PRKCE VASH1 METTL22 TAB1 GTPBP1 SLC9D1 H1-0 MAML3 CALU CAMKMT TRIM65 LETM1 RND3 NUDT13 AGAP9 PODXL GATAD2B AMD1 ST6GALNAC3 ARID2 TMEM94 ZNF91 ZNF22 RSF1 HSPB7 LRRC38 ZNF764 THOC2 KCNIP2 NUP153 SRSF8 BRD1 PHF21A GTF2IRD1 COL6A6 CYSTM1 PI4K2A ZNF618 NFATC3 WIPF3 INTS6 DNAJB5 SMURF1 PTPN4 RUNX1 ORC5 TRPV3 RRP12 FZD7 COLQ SGPL1
Column: 41598_2021_3393_MOESM2_ESM.xlsx-DE_genes-ECC_B2
Caption: ‘single-bout’ study9, 234 (93%) were identified in the current work and 97 of these (4**1**)  Supplementary Information 2

Genes (1550): EPHX2 CDC37L1 ZNF528 TSHZ1 ORC5 ZNF292 RAPSN GRAMD2B WDCP PPM1L KLF7 RHOBTB1 TBC1D3 CIC C5orf24 SLC66A1 HSPA5 COX15 HMGB2 DBNL CNOT9 NES FLNC ITSN2 NAT9 DUSP8 DORIP1 KAT2A ZDHHC17 MEST FBXW7 ZNF706 LRRC2 STAT3 LYPLAL1 KLHL9 FZD7 USP31 KCP HSPG2 MBLAC2 RAI1 DNAJA4 DUSP14 CREB5 DIPK1A LMCD1 PPME1 BCLAF3 PHF21A TGFB2 BHLHE40 HSF4 MTRES1 NPIPA2 TIAM2 BMPR2 ITGA3 EMILIN3 RNF38 FZD10 FYTTD1 STON2 CYLD H4C14 PAAF1 AMY2B FOXP2 HECW2 DYRK2 OGT TMEM170A PPM1B CXCR4 ZBTB18 DOK7 UBA2 ENAH KLKB1 PBXIP1 RERGL SIK1 ABI1 YJEFN3 C1orf174 FAM117B BAHCC1 SYNGR1 RASA3 RALA TIMM8A RNFT1 PLIN1 STARD7 EN1 PPP1R37 NPIPB13 CEP170 FLYWCH1 NPIPB11 TNFRSF12A AKT3 CTBP1 FBXO48 NPTX1 SOCS6 PIP5K1A ZBED5 CTXN3 SSBP3 MIA2 MSN TSPAN18 PALD1 AZIN1 ZNF774 BACH2 ABCD4 GBX1 RLF MBD6 MBIP AMPD3 TEX264 UBALD2 AMOTL2 RCAN1 TP53INP2 CAPN2 GADD45A SMAD6 PLPP1 SRSF1 CEP85 COL4A1 HDAC5 BBS5 VPS9D1 TMEM38B DENND2C PPP1R16B EAF1 SPOP SEMA3C SAMD4A GPSM2 TBC1D3G TBX3 GOLIM4 MEOX1 POLH RIF1 HBEGF CRYBG3 PKIG KDM2B KLHL33 CENPN NOL3 KBTBD2 ZNF76 TRAFD1 KIDINS220 GPSM1 ERO1B TMEM26 RMI1 B3GLCT TBC1D3E TRIM38 ECHDC2 CLCF1 EXD2 KANTR RNF128 ARID2 NID2 KDM5C KLHL34 EFNB1 TBC1D15 PLEKHF1 SDC3 AEN HOXA13 THRA HOXA9 SMIM14 SNPH UBQLN1 GID4 GATAD2B PBX1 ETS2 RICTOR KLF4 PDE10A DUSP16 FGD5 AAK1 CLCN5 GOSR1 PHKG1 IRS1 INSIG2 CAMSAP2 PMP22 ZNF614 RASSF8 TRIM65 DAXX TLR4 ADCY7 ELF1 ORAI2 RAB15 TAL2 XPR1 SIX1 FKRP CLDN12 PPP2R5A ZFHX4 SRCAP KRCC1 SELENOI MYOG FCN3 METTL22 NEO1 SPAG17 WSB2 PTPRE ITIH2 NIFK UBAP2L TMEM120B LAMC1 SLC38A1 ZNF764 NDEL1 RCOR3 FCHO2 C11orf24 ACOT13 LIMS3 TRIB2 IFT140 DENND2A L3MBTL1 ARF4 PAICS SHISA2 HAS3 CD164 RAPGEF2 DCAF15 CHP1 TJP1 TRPM7 C1orf162 RGMB RADX RNF41 MEIS1 LYAR DYNLT3 ZNF692 PER3 CAD TRA2B NAA10 KCNAB1 ABCC2 MYH9 WBP1L CACNB1 CKAP4 PAG1 SF3A1 MAFF CD248 MINK1 GABARAPL1 STX3 RSPO3 DDX17 DERL1 LONRF3 BACH1 CAMK2B TSEN2 SNRK PRR33 CLTC TFPI ZNF12 ZNF74 MYO5C MYO18A GASK1B MAP3K1 TNFSF10 NCEH1 RGMA TRIM14 PTPN1 C2orf69 ANKZF1 ARHGEF10L GPR153 SMC5 ASAP1 MLIP ADAMTS19 EIF4A3 TUBA8 TAB1 GCFC2 OGFOD1 ATF3 SMC3 DSEL NYNRIN NPIPB3 SLC45A3 SLC9A2 NPIPB9 SMARCD3 ENG DTX4 BEND5 ABHD5 ING2 MID1IP1 ZNF423 GAPVD1 STEAP3 ZNF669 ZNF219 PSME4 ERRFI1 OCEL1 ZBTB21 PSMD11 ATF7 FRMPD1 RASAL2 WIPF3 ZNF862 VDR NSUN4 MPP7 VWA1 ZNF408 LIMS1 NPIPB5 MIB2 PLEKHG2 ARID5A SORT1 PDE8A PILRA FUCA1 JAK2 DCTN5 JUP RNF145 RTN4RL1 VIRMA ENPP5 SLC13A4 DNAJB4 ABCC10 EHMT2 MUC4 FGFR1 BMPR1A BMP8A KY UBE2QL1 SGCG DYNLT1 PPIL4 RIMS4 RIOX1 RIMKLB CPD MTARC1 ANO8 ABCG1 SMAD3 SLC36A4 SLC49A4 BRD1 HACD3 GTF2IRD1 AMD1 PLEKHM3 CIART RGPD2 FUBP1 F8A1 F2R CECR2 TFIP11 PHF12 AP1S2 SLK BEGAIN SHISA6 RAB1A ZMYM3 NAP1L5 ZNF385B IFT27 ST6GAL1 GLYCTK NPIPA9 CNNM2 POLR2A ZNF280C CZIB ELF2 ACOT8 MYL12BP2 FAM174B KANSL1 FAM219A ACVR2A HDGFL3 BCL7A KLF10 ITGAV UBE2J1 QSOX2 BMP5 SEC22B PTGDS FBXO3 USF3 TEF USP42 BAG2 PRKAG2 NRBF2 TPM4 RNF6 DUSP7 SPRY4 DTX2 AVIL EEF2K ELK3 ZBTB46 TBC1D3C DHX15 NINL THOC2 FIGN SDCBP PPDPFL ADAMTSL2 NGFR PHF3 TBC1D3F SH3YL1 H6PD IRF2 CYB5R5 ZNF35 FGD6 HSPA1A RGPD3 H2BC5 PFKFB3 SLC1A1 HSPBAP1 SLC37A4 NUP188 LPGAT1 ITPR3 SCN3B ARHGAP31 MAX C1GALT1C1 RRS1 RELL1 SPEN AFF1 H2BC18 DDI2 NCAPD2 BICD1 IL1RAP GSDME NME4 ERFE TNFRSF10B SRSF10 SEPTIN8 HSF2 HDGFL2 HIRIP3 MYO7B POPDC2 ABCA5 PAX7 CLOCK EIF4E2 NPIPB12 IL31RA ZNF618 GAS2L2 SNX21 CPED1 PICALM GPER1 TRPV3 NDRG3 TEX2 LDB1 WDR1 LETM1 PTEN KLHL40 ACTN2 MAFB HSPB7 NRAS PAK4 COL4A5 SEC61A1 FNBP4 MYL6B WASF2 CRK CYRIA IMPA1 ZNF213 TP53 TMCC2 SOS1 SIX4 UBXN11 SLC39A10 RAB17 MIDEAS PI4K2A TTPAL EBF2 PIK3IP1 GCLM RNF146 NR3C2 KIAA1671 CHRDL2 LRRC4 STK17B INTS11 LNX1 LRRC52 NFAT5 CCNJ VASH1 RSF1 ZNF362 NPIPB8 FMNL3 TFEB FBXO32 C10orf71 PTGIR KIAA1755 KLHDC1 DIXDC1 MAFK ABCA9 DCUN1D1 VEGFC PPP1R27 MAP3K14 ARFGEF2 NOTUM SIRT4 NUP210 ERO1A CX3CL1 RALGDS CARM1 KCNJ2 RBBP9 ITGA8 H1-10 RSRC2 PTPN4 UCK2 VPS37A ARHGAP29 ZSWIM6 RUFY1 MYADML2 SAMD13 PWWP2B TTC3 CTCF PLGLB2 C14orf180 PACC1 RASL12 PIM1 LILRB4 AUTS2 SRSF8 MAPRE1 CCDC32 CD300LG IDH1 NPY1R GPRC5C PNPLA8 TENT5C KBTBD8 YWHAZ KIF21A RUNX1 SLC25A1 RAPGEFL1 AP1G1 PAQR9 CHD9 ATXN2L KIAA1191 SIK3 TM4SF18 AGFG1 TESK2 IAH1 NEDD9 FLRT2 OTUD1 PHLDA3 SH3RF1 AATF NPIPB4 ARHGEF37 AGTRAP RGPD5 GDPD1 SAFB2 POLR3C CLEC2B NPIPA5 NKX3-1 VCPIP1 CTDSP1 MAP3K5 ZNF148 ATP9A ARMCX6 VPS45 HOXA3 AGAP4 FAM131B LSP1 LMOD2 SAMD10 OTUD7B SH2B2 VAV2 PREPL ENPEP TBC1D3K HEYL CFAP61 MCU AGAP9 TENT4A PDK4 KAT6A NUP153 CNOT6L SLC6A6 ZNF480 CD36 MDN1 SYT7 THOC6 PIDD1 SLC38A3 COL4A2 EFCAB11 ABCC6 LEMD3 TPCN1 DDIT4L MTSS1 SLC36A1 MICALL2 ATXN1L CSRNP2 FGF9 YES1 RDH13 RNF207 PPP2R3A NKAPL MBTPS1 LBP CASP8AP2 FASTKD2 NRIP2 PTK7 TBC1D3I CHPF2 PLS3 WHAMM CYSTM1 CRIM1 PLCL2 SUFU DOCK4 NUAK2 PCIF1 TPST1 PIR AMPD2 SNX14 USP47 FBXL19 SMURF1 COL15A1 ATP2C1 CDK8 TBC1D3L VASN RNF125 RRBP1 RHNO1 UBTF TUBGCP6 AMER1 WNT4 CEBPB MYH11 DAB2 ATXN7L2 CRTC2 LAMB1 RGPD8 USP9Y AGO1 NATD1 ABCB1 RFFL THSD4 ZCCHC9 BRD3 RABGGTB XIRP1 HOXB4 SYNPO2L TMEM131 TSC22D2 CMTR2 PTGR3 FASTKD3 NUDT13 CLCN1 TZMP1 HOMER2 TOP1 HNRNPU XYLT2 FILIP1 FBXO34 IGIP TOB2 SIK2 SPOCK2 THRB RBM12 PICK1 RGS14 SIM1 IL1R1 SLC29A2 ZBTB7C MSL1 UBTD1 VGLL2 TRMT2A LRRN1 HNRNPA3 CMTM3 ZNF493 SACM1L RASSF9 SUSD6 GLRX2 ZNF182 ACIN1 FBXL22 TTC1 RNF115 GREM1 PTPRS KCNQ1 TMEM131L H2BC6 BTNL9 NEU3 TMEM205 CDCA7L MARCHF1 IRF2BP2 SYNE1 SH2B3 ZBTB43 TNFRSF1B TSNAX P4HA1 RANBP2 TNRC6B SLC35E4 SLC46A3 RGPD1 KCTD8 MAGI1 PTGER4 CACYBP KCNA5 TBL2 TRIL RBMS1 SNCG PLK2 IMPDH1 CYP2E1 FMNL2 KCNA7 SLC38A6 LRRC61 MEDAG CDK11B SLC15A4 KLHL38 PRRX1 HMCN2 FNDC3B SSH1 LARP4 ZNF652 HIC1 ADGRF5 ALPK3 ZNF207 SLC9D1 CA4 RALGAPA1 EIF4G2 WFS1 GK ZIC1 SGMS2 TCEANC UBR5 RUBCN CEL WDR5 FLNB AFAP1L1 PIK3C2B SRGAP3 CAPN5 DDIT4 ERG28 FABP3 ESRRB FN3K PIK3R1 SOX8 LRRC38 IRX6 SIN3B NFATC3 ZNF346 BBX DNHD1 RRN3 CCNC LCMT2 LNPEP FAM20A CCDC17 RRAS2 CSRP3 ARVCF RGPD4 FAM53B BMP6 MKLN1 WDR89 BRF1 NAA15 ZNF451 KCTD6 POPDC3 DYRK3 SLC35E2B MAP3K4 STAB1 SOBP ITPRIP ZNF22 UBR7 CCDC121 DIP2B TRIM7 AGBL1 ATP1B2 RPRD1B ACVR2B CARD6 ZC3H12A PKP1 SLC2A11 AFDN CBFB SLC38A4 FNIP2 G3BP2 CHST3 PRKCE SLC27A1 JMY INTS6 FGF6 ZBTB40 CSNK1G2 KPNA1 XIRP2 PPP2R1B CCSER2 NPIPB6 NSMCE4A FBXO46 ATP2B1 TAF3 DLK1 GTPBP1 PIGZ CNKSR2 CCDC136 MYLIP ZNF251 GJA1 POMT1 TARBP1 ARID3B CPXM1 DUSP19 ABHD3 CISH NFIL3 MRPS23 ACVR1 MYL12A TXNDC11 ZBTB38 CUEDC1 MTRF1 TYSND1 MVB12B HYLS1 LRRC14B EPC2 NFYA ALDH1A3 SYNPO2 SHC3 ARSB HSD11B2 ZNF367 DBP HTT HDGF CTSC RBM14 OSBPL9 LNX2 UBC BCO2 GDAP1 PDGFRB ATF6 APLN DEXI IGFBP2 ZNF91 LRCH3 BZW1 TBC1D3B MKRN2 TMEM94 ZNF274 KIAA1217 LDLR CALU LRRC8B SON MAFA APPL1 FHL5 ZNF595 SLCO5A1 STAMBPL1 JUND SCARB1 MAPK1IP1L COLEC12 KDM4A KSR1 NUDCD2 NIBAN2 CLK1 OSER1 IQGAP1 ABCB4 MARCHF5 ARPP19 CD58 HMGXB3 H1-0 SH2B1 SIPA1 NPIPB2 DDR1 CCDC141 ZNF317 USP2 FZD3 ZNF532 HMGXB4 ITGB6 PHLDB1 MYC POU3F1 TSSC4 CLK3 C3orf18 CUL4B PDE4A PPM1G FLVCR2 RAB21 DOP1A RBMXL1 TUBGCP3 TNRC6C SEC24A FAF2 SRSF6 SLC4A7 PPP2CB KALRN THSD1 CERS1 ZNF507 TMEM60 INHBE ST7 MAML3 ANKRD54 HDIP1 DUSP11 RXRA SLC29A1 LPAR6 PDLIM4 USP54 TET1 COL21A1 RNMT ASB5 PXDN PITX3 RREB1 USP28 RHEB ARHGAP17 RBM39 CSF1 TMEM150A HSPA1B CCN1 UGGT1 LIMS4 FRK SPTAN1 PTPN14 ZBTB49 DVL2 DHX30 ARMCX3 ZNF232 NPAS2 TSLIG1 PROX1 BRAF GADD45G ARID4A PANK3 SREK1 RND3 HK2 KRAS ZSCAN31 PI15 MRPL42 LAMA4 PATZ1 ANKRD37 FAM78A SPATA25 CCL2 RBM33 DISC1 RBM8A RFNG SMG1 ZMAT5 AIF1L PEX13 STRIP2 GMPS TP63 KAT8 MAP4K3 DUSP4 TPPP P2RX5 PLEKHA1 NFKBIA C1orf35 CDC42 FRAT1 ARHGAP22 TAS2R4 MTSS2 BAZ2B CAMKMT SMAD1 DNAJB5 FADS2 H2BC21 SLC9B2 PFN2 LATS1 PSKH1 COL6A6 EGLN1 ZDBF2 KLHL21 DEF8 LATS2 NUP37 ZDHHC8 FAXDC2 HSPB8 ACTC1 AOPEP PMS1 ZBTB10 ARHGAP27 SEPTIN1 THBS4 NPHP1 KLF9 PPM1F AFF4 GLCCI1 CDKN1A SFPQ ZNF490 NFIB OSBPL8 CFL2 SIX2 ABCA7 KMT5A ZC3H6 ANKRD11 TNFAIP3 PPP4R2 RETSAT ACOT9 ENPP1 USP40 LZTS1 ACYP1 DCHS1 PODXL IGSF9B SLC18B1 FAM177A1 TUBG1 RPP14 NTRK2 GPAT3 ZNF827 RNF34 DDX3Y TLE4 CSF3 SLTM NR5A2 NHLRC2 ARMCX1 DCLK3 TENT5B KDM5B GCNT4 MLLT10 NR4A3 HHATL B3GNT5 STIM1 ATP8B1 TRO ABRA DCLRE1A FNIP1 PLEKHM1 GOLPH3L OSGEP CTIF MAP3K9 PER1 ANKRD1 SLC22A5 VAMP2 QKI SCARF1 ARHGEF12 MXRA5 CTPS2 ZNRF1 STX7 ACSS3 ESYT3 PPP2CA ACSF2 ANXA3 SLC25A40 ATF1 SESN2 ZFY ITIH4 NAA25 CYP27A1 LBX1 KPNA2 PJA2 CX3CR1 ZNF106 SPTSSA MRC2 CCDC127 TESK1 SELENOT CTDSP2 AMIGO1 FSD1L HOXA11 TGFBR1 CDPF1 TNRC18 TSC22D3 MACO1 TRIM32 SLC1A3 CXXC5 TBX6 BMP2K TASOR YWHAQ SAT1 SIKE1 CIAO2B ECD RRP12 CDK11A ENDOD1 PBX2 SUMF2 AMMECR1L C19orf44 IFRD1 ST6GALNAC3 MGME1 CYP2J2 KDR KCNN3 RNF103 NEU1 TMEM164 SNX27 MYOT G2E3 ENTREP1 HOXA5 ZNF174 SCN4A PKDCC N4BP2L2 HOGA1 CTNNAL1 HOXC10 ETV6 CRISPLD2 MUC20 CCDC174 SYNE2 ZMIZ1 ZBTB37 P2RX6 UBAC1 SPATS2 PITX2 LNP1 RNF144B NF1 KLHL41 LOXL2 RSU1 LANCL1 RAB2B NR1D1 OSBPL10 ADAMTSL3 KIAA0232 FAM13C NR2F2 RFESD ISOC1 ZNF746 DTNBP1 PTGFRN ASB2 REPIN1 MED13 MYO1B DNAJA1 NEDD4 PDE4D MPHOSPH8 GPLD1 NR1D2 PKN3 NAA40 LRRC66 PHLPP2 RAB30 FJX1 GAB1 MYL12B DIAPH1 GAREM1 GAS7 HPN SURF6 SYT15 ZNF281 SLC12A2 PLEKHA6 COLQ ZNF445 CHSY3 TEK GRIP2 PRR12 MIS12 PVR ATP11B H4C15 TMEM39B MCF2L2 PEA15 RGPD6 SH3BP2 TBC1D3H SNN PTPN9 ADD2 CDH24 RNF121 SLC7A8 SENP8 TMEM266 AGO2 PPARGC1A DDX5 USP21 ABHD6 ABHD2 MRTFB PPOX VAV3 ZMYND8 ACSL3 PPRC1 RNF216 FOXD3 GPATCH8 GANC TRAM2 SMOC2 DYRK1A MFAP3L FTL ARK2C CHD1L ARG2 ARHGAP1 ATP23 ST3GAL6 FAM110B ZFAND5 MAPRE2 LAPTM4B ZNF429 MFGE8 PTOV1 IL18 TBC1D3D SLC43A1 WDR26 DCAF10 KCNIP2 RBM20 ZNF79 PPM1D PLXND1 ANGPTL2 BLOC1S6 NUMA1 DGKD NUDT4 KCNQ4 PTPN3 SCN1B PTPDC1 ZBTB12 CDK12 MAST4 ADAMTSL5 GALNT16 VWA7 P2RY6 FRMD8 PLAU LMTK2 PRAG1 WEE1 CTH IGF2 KLF11 DUSP10 MIEF2 TBC1D22B PHACTR1 CRYAB SHCBP1 GXYLT1 PDZRN3 CASZ1 NUDT4B ZNF395 PI4KB B4GALT1 ANKRD27 SPAG9 THAP11 SORBS1 JADE1 KCTD21 GPANK1 VPS26C CRY1 STRN CTNNB1 C9orf85 RILPL1 BICC1 ESRRG EIF2AK3 ZNF77 C21orf91 HEY1 POLR1E RBM38 MTMR3 PDP1 CPEB4 PHLDA1 SAMD1 CHST15 FANCC SVEP1 STAM ITGB1BP2 P4HB SOCS7 S100PBP SLMAP CCDC112 DLG5 CCDC107 PYCR1 JAG2 ITPRIPL1 RHBDF1 SMYD4 SDC4 ZNF697 PRTG ZCCHC2 NEXN CLIP1 RPAP2 PLIN2 KLF2 GTF2H5 LAMB3 CTR9 ZNF579 EBF3 MIF4GD ZNF335 PDE7A SGPL1 IL3RA C8G SBK1 BHLHE41 ARFGAP2 PUS7L TRMO ZNF776
Column: 41598_2021_3393_MOESM2_ESM.xlsx-DE_genes-Unnamed_6
Caption: ‘single-bout’ study9, 234 (93%) were identified in the current work and 97 of these (4**1**)  Supplementary Information 2

Genes (1155): PAX3 HMOX1 FABP5 ANGPTL4 ZNF304 MGA CRY1 SLC38A7 IL6R WSCD1 NBPF12 SERPINB9 TBC1D15 TANC1 SLC61A1 TRAM2 ATCAY SCAF4 NBPF15 TC2N KANSL3 JUN HSF4 SLC11A2 MYO5A NAP1L5 COL4A1 NHERF1 REEP2 MYO18B SPRY4 GTF2H1 SPATA13 ZFHX3 ZNF250 HSD3B7 MAPK6 PINX1 NPIPB9 RBMS1 CARM1 SPATS2 YTHDF3 RAB7B CBX5 PHF8 TFCP2L1 ARIH2 FGD6 MYO7B SLC25A5 NSMCE3 NPAT ERFE TSPAN15 RHNO1 TRAF3 RUNDC1 PTPRR COMMD5 PPARGC1B AP1AR MIEF1 ACSL1 NRP1 NADK NPIPB11 CCDC68 SUZ12 NPIPB5 PER1 ARMC5 SBK1 GINS3 IMPDH2 STX3 KCNJ11 RNF185 ZNF862 FLRT3 KCNC1 TPPP TEK RELL1 GABARAPL1 AMDHD2 DAAM1 GCNT4 GPAT3 TRIM25 SLC9B2 RRS1 CECR2 CCDC9B POR VCPIP1 ZIC4 MTPAP PPM1G TMCC2 CAVIN4 AMD1 SEPTIN1 PRODH GADD45A SLC16A3 TANGO2 ZNF436 CTDSP2 FJX1 TUBB6 NEDD4 PCNT IGSF9B ANKRD1 SLC26A9 NPIPB13 TKT ODC1 WASHC2A SLC25A13 KLF3 TOLLIP TMC7 BTG2 MBD6 MSN PPP1R3E CCDC93 CACNA1S SLC13A3 DCBLD1 ATN1 SLC35D1 IL33 STOM ACOT8 NEU1 GOLGA6L9 KBTBD6 STK36 USPL1 DDX55 KAT6B CLCN4 USP36 PPP1R16B ZNF844 USF3 LRIG3 SPTSSA AMOTL2 SNAI3 GPX3 MCF2L2 PELI3 ZNF654 INTS5 TSHZ1 TMEM63A FAM43A P2RY6 ZNF717 PIK3C2A KCNQ4 CBFA2T3 ST6GAL1 STARD9 ALPK3 VOPP1 PRKCE TP53INP2 CLMN UBAP2L PACS1 PIDD1 ZNF727 ESCO1 TSPAN5 IFT27 NBPF20 CHKA DUSP4 GPRC5B LINGO4 TAB1 ST3GAL1 RETREG1 CYP2J2 CSF1 SNX21 TMUB2 SLC30A2 NPC1 PHYKPL EPS15L1 MPV17L PAK1IP1 TMEM50B GPER1 CHD2 SNX16 MROH5 ZNF74 VPS18 CYB5R2 KSR1 ATP2C1 SLC29A1 NR4A1 PIM3 CDC14B SNN CAPN15 BEST3 TRMT5 PKD1L1 TXLNA SLC39A14 PIM1 LRRC66 AGPAT2 SMURF1 TXNDC11 NIM1K C1QTNF9 ANKFY1 PMAIP1 PTPN14 C6orf141 AGO2 GPR137C RTN4RL1 PIP4P1 PHC2 TTC23 ITPR3 ELMOD3 CHST15 SAMD13 TMEM192 SIK2 ST3GAL5 GAB1 KY RASD2 FAM110B MSTN HIRIP3 TNS1 HSPA1B CCDC28B HMGB2 AKIRIN2 RGMA RER1 PAAF1 RTTN ALG2 CDR2L PHF20 TTLL4 LYSET MAPK1IP1L CSK MTMR3 MEIS1 NUP210 RNMT OSGIN1 ZBTB16 HSD11B2 CD34 GAB3 PPM1F TSPAN14 FILIP1 COTL1 FN3K TESK2 C1orf216 GMPPB AQP3 WFS1 CIITA ZDBF2 BAIAP2L2 ARHGAP29 FLCN ANGPT2 CBFA2T2 EPAS1 FAM8A1 MARS2 STC2 SLC1A1 NCOR2 TCEANC PGM2 ARF6 KIFC3 SLC16A10 AAK1 NR3C1 DDIT3 UNC13D RANBP10 PITX3 RARA ZNF507 ITSN1 R3HDM1 NSUN4 LSS PERM1 IRS1 GTF2IRD2 WDR37 ELF2 PPARD LPAR6 DIDO1 EFHD2 ESRRB CDK4 RIPOR2 ING1 PLEKHG2 SRSF11 AKAP13 DBNL DDI2 ERLIN2 BCR SLC6A8 RND3 CCDC112 ATP6V1C1 PEF1 ZIC1 HES1 MAF FBXO10 CEP76 CSF3 NFX1 CRACR2B UBE2O OXNAD1 ZNF256 DAAM2 DDIT4 PKDCC MICAL2 CLSTN1 FAXDC2 PLXNA2 ST8SIA5 ZNF44 FCN3 CA4 ATP1B3 SH3GLB1 GADD45G VGLL2 KLHL29 CDS2 ANO2 ZNF527 HS1BP3 PPRC1 SLC35E2B PBX2 TAMALIN DCAF8 MIEF2 TNFSF10 SLC26A11 STAB1 ADGRL4 DHRS3 PRELID3B GLCCI1 HNRNPU PFKFB2 SEPHS2 PPP6R3 SLC22A5 RHBDF1 NAT9 LDLRAP1 ECE1 NPHP1 CLTC LOC102724428 GFOD1 RPP25 SREBF1 IQCC SMPDL3A UBA2 FRK NEIL2 TMEM41A SH3TC2 NBPF11 CIART RERE ZBTB43 CDK11B POLR1F SETD6 CASP8AP2 SETDB2 SPSB4 ABHD2 ZNF618 CORO1C GGNBP2 ZNF408 SH3RF1 TP63 MPZL2 AFAP1 MNT NAGPA ENAM KIAA1217 ABLIM3 GEM NBPF8 NFKBIA UBR7 KDR TLR4 ZNF76 ARVCF LRRC58 IFRD2 APBB3 INMT MBP MCL1 KLHL33 KDSR FKBP5 PLPP3 ZNF320 ACVR2B SLCO2B1 ACIN1 GTF2IRD1 MBD1 MLPH ANGPTL2 FIGN RELT NINL RNF122 SCML1 KLHL30 CUL9 GRK5 CIPC CHMP1B MXD4 GLIS2 SIRAL2 LIMD1 ZNF394 DNAJC3 C4orf33 SLC38A4 H6PD PIGA DCLK3 MAP2 NMRK2 SIPA1L3 ZNF766 VCL ERCC4 MYH9 STEAP4 CBX7 PDK4 NSMCE4A SGPL1 KIF25 ENC1 MLIP PAFAH2 SOX4 TMEM108 TSC22D1 ARHGEF3 DYRK1A KLF11 ZNFX1 ZNF121 MT1G RNF103 PLXNC1 FAM20A NBPF10 ABHD6 SLC3A2 CYREN FEM1B NOP16 KIAA1191 IST1 FOXN2 PDE10A ZNF317 RAB35 MYO5C TRIM27 SPOP EYA4 TPCN1 SLC35F6 ICOSLG FNBP4 RHOBTB1 MAP3K2 ZFAND5 SOBP RHOJ MKRN1 SLC25A30 IFRD1 FIGNL1 GTF2IRD2B TINAGL1 MINDY1 RAD9A PGRMC2 SLC6A9 AADAT ESYT1 SRGAP3 LONRF3 SELENOI MYCBP2 MOCS1 NOAZFP EGR3 PLCL2 HDAC9 TMTC1 SOAT1 ASB5 PPOX ARFGEF2 ESRRG RBM20 NKRF HIC1 PATL1 TNFRSF8 DUSP10 WARS1 ATOH8 ARFGAP2 NBPF26 ACTN4 VEGFA ZCCHC17 TMT1B MRFAP1L1 NDRG3 ITGA9 ADAM19 NUPR1 RAB11FIP3 MYOM2 JOSD1 NCR3LG1 TARBP1 LPIN1 BICRA HMGXB3 SLBP NAGLU SNCB LYSMD3 IKZF2 PTPRQ CDKN1A FAM117B C2CD5 SLC16A9 BICC1 CLCN6 UCP3 SDCCAG8 BMF SELENOT ZBTB40 AVIL STX12 VWA7 ZC3H12A SLC45A4 SLC19A2 HNRNPH2 CLDN12 PTPRG ZSWIM6 NPIPB12 ASAH1 SUFU BCL6 EGR1 MFAP3L DAPK2 MPP3 CPEB4 ZNF319 LRFN4 VWA1 SLC71A2 MN1 ARHGAP12 SLC66A2 ZMYM3 ZFHX4 PFKM NRIP1 BCL2L1 YWHAZ DPH1 PITX2 MAP3K14 ARK2C NPHP4 BAIAP3 BCAR3 PLIN2 IER5 NECTIN3 ARHGAP26 SEMA5B DEK ABCG1 TMC6 ARMH4 TSC22D2 FZD8 DUSP7 WDR75 PDE2A CX3CR1 LARP4 AGAP2 TPP1 ZFP14 PSD3 INHBE CERT1 HSPA1A RIOK2 PRKAG2 DENND2C CIT DIXDC1 PPP2R5E UBR5 RNF44 MGLL ENG GPR157 SDCBP ZNF395 SSBP3 RNF114 FOXO1 ATF7 TRPM7 FNIP2 BMP5 HMCN1 SPTAN1 LMF1 MT1X PARM1 RUNX1 NPIPB4 HECTD2 STK35 PIK3IP1 KDM4A ZNF540 NOCT RORC LTBR THRA MAFF GATAD2A BMP6 IRX5 ZNF84 GRAMD4 RAB7A PPTC7 RBM14 NEDD9 FAM181A ITSN2 PRR12 TIGD5 DLGAP4 CCNT1 NPAS2 ZNF608 MUC20 ZFP1 RGS12 GATD1 CAVIN2 RGS14 DDT RLIM ARF4 ZNF764 RAB1A HPDL TMEM88 SDC4 CEP170 UCN PIK3CB PDE4D TBX3 MAP3K9 VDR IRX3 IGSF11 HNRNPA3 LAMP1 ACKR3 BAHCC1 WDFY1 UBE2QL1 SLC66A1 EIF4A3 DOK7 COPS7B NBPF14 ASAP1 NRAS ROS1 EFR3B PHAF1 SLC16A6 ABHD4 EEIG1 EBPL KCNAB2 SNED1 VGLL4 LCOR STON2 FAM13C VAMP1 WBP2 SUSD4 AXIN2 MEX3C POLR2A SLC35B4 DGKZ ZNF551 TECPR2 HEY2 EOGT LARP1 PDE7A FHOD3 NCOA7 ABCA5 GNPDA1 FAM193B NOTCH2NLC SNX8 BCAT2 RNF167 IDI1 SIK1 SEMA3G RRBP1 SYNJ2 CMAS RAB3IP NFIL3 PPP1R3C PRICKLE2 RBM12 SMIM29 STRIP2 MAP3K6 ESR1 RHBDD1 NOTCH2NLA SLC30A4 ABCC2 IL17RD RLF ADAM15 SLC20A1 SFMBT2 MAPKBP1 CES3 PDGFA CD14 HK2 FERRY3 CYTH1 CHST3 TMEM33 PODXL BCL10 GSDME DUSP2 SOX6 RTL10 NR4A3 ZNF552 PDE4A ZNF275 ZMYND8 MID1IP1 BRD3 CPT1B ZNF251 BACH1 YES1 ARHGAP28 PIGW ABTB2 SIMC1 GTPBP1 C1orf198 ETS1 ZNF462 TOGARAM2 C19orf12 POM121C COA7 GNL3L REV3L TUBB2A FGD5 FNIP1 MKNK2 ZNF12 HHATL PITPNC1 CYTH4 FLNB FBXO48 TMEM233 PELO RHBDF2 NR1D2 ENOX2 CRIM1 SLC38A1 MYO9A QSOX1 NRROS LRRC52 ZFP2 MAD2L1BP TTYH3 KLF8 IP6K3 GNAL BOLL PRKACB ZBTB48 SH3GL1 ANXA3 MROH8 NBPF9 TRIM45 GOLPH3 FANCE CAMSAP2 DVL2 ZCCHC8 PLGLB2 NPIPB8 SLC6A1 DNHD1 PPARGC1A BRAF VASN CTH FNBP1L TPM4 SH2D3C PLEKHB2 GPSM1 FAM20C TRIB2 GPR176 SLC15A4 NR1D1 ZNF207 NOTCH2 PRKD2 KIAA1755 VSIG10 SLC25A27 METTL21C STIMATE JMY PECAM1 GOLGA2 UAP1L1 SMARCAL1 MKRN2 SLC37A1 NPTX1 LGALSL ZNF623 NFATC2 PPFIBP2 NAB2 WTAP SMAD3 NPIPB15 NUFIP2 ARL10 SAT1 NPIPB6 PMP22 ESYT2 PLA2G15 LCAT SP2 TMEM131L CRHR2 B3GALNT2 RCL1 DNAJA1 ADGRA3 PPP1R27 TNFRSF1B UNC5B MECOM ENPP1 KLF7 CC2D1B COQ10B NIBAN2 PALD1 MAN1A1 APBA1 PACSIN2 BSG SLC25A34 CD164 SENP7 UNK SH3BP4 FRRS1 RAB29 CLCN7 DNAAF9 SLC25A33 PTTG1IP JUNB TDRD10 MFHAS1 TESK1 ZNF429 EBF2 ZNF697 SLC25A29 LRRC3B RCOR3 HEY1 GLMP ATP8B4 HOXC8 BCL7A PAXBP1 RHOC HEXA PPP2CA AIF1L CD58 TRIM63 SLC12A2 MYOF ENTREP1 MEOX1 MGME1 APEX1 DYRK2 HDGFL3 EYA1 ST8SIA4 CASTOR2 CYP2U1 ZCCHC9 NANP CYB5R4 CRK CERK RHOBTB2 SPSB2 SLC22A4 EN1 PRR3 FNDC3B SOS1 GSAP RIMKLB TEAD3 SOCS2 FSTL3 DCDC2 AMOTL1 SEC61A1 CCRL2 SERPINB8 SPX ZC3H6 BCAS2 TMEM184B LATS2 CIC MEGF6 KLHL21 DIPK1A ADARB1 NPIPB2 XYLT1 APMAP PHF21A MRTFB LSM14A C8G RNF34 KCNE4 STOX2 RRAGC FHL2 MRTFA TBC1D8 ASB2 BCAR1 PKP1 MAPK9 ANKRD29 RASSF5 NFATC3 TXNRD2 HECW2 ETS2 SVEP1 AFF4 CCDC80 TRIM35 FBXO34 SGK1 XPO1 PTGIR TNFRSF1A ANKRD23 USP51 FANCG AGO1 UTP3 MEDAG KCNJ2 SMCR8 PLPBP MOCOS SLC38A2 PALMD CD300LG CNNM3 SLC22A23 TADA1 DCPS FRS3 NFIB MAP3K8 OLFML2A KLHL9 SLCO3A1 RBM39 NPTX2 CLIC4 PICALM ST6GALNAC3 YTHDF2 ZNF225 KIZ PXDC1 USP31 APBB2 KLHL31 KCNIP2 PKN3 CRISPLD2 ABCA1 PRAG1 TMEM140 DBP TM2D2 ZHX2 WLS BTN3A1 ZNF652 ABRA WDR81 GNA13 SMG1 USP2 ZSWIM5 FAM124B BHLHE40 RHEB WFIKKN2 FAM131A ANKRD9 CDYL2 PHLPP2 RAB3D WNT9A ZNF274 QSOX2 URGCP ATP1B2 EPN1 SOCS7 NKX3-1 TOR3A ARL4C KANSL1 HOGA1 PTBP2 PPP1R3B TIMP3 FAM131B PANK1 SH2B3 SMIM14 PDXK
Column: 41598_2021_3393_MOESM2_ESM.xlsx-DE_genes-CON_B1
Caption: ‘single-bout’ study9, 234 (93%) were identified in the current work and 97 of these (4**1**)  Supplementary Information 2

Paper: PMC8671437 (part 1 of 6)
